Paper: PMC10837443
Gene lists read by software from the paper's tables and supplementary files (Rummagene). Names were converted to human gene symbols, whatever the organism studied; row order is not kept.

Column: 41598_2024_Article_53306.nxml-Table_2-Gene
Genes (18): BAP1, CDKN2A, CYP19A1, HSPA9, HSPD1, IDH2, ITGA4, KCNJ2, MME, MPST, PDCD4, PLCG2, PPAT, PPP2CA, PSMD3, SLC39A14, TBXAS1, VCP

Column: 41598_2024_53306_MOESM2_ESM.xlsx-Table_S3-Table_S3_10_reviewed_CRGs_in_previous_researches
Genes (10): CDKN2A, DLAT, DLD, FDX1, GLS, LIAS, LIPT1, MTF1, PDHA1, PDHB

Column: 41598_2024_53306_MOESM2_ESM.xlsx-Table_S5-Table_S5_AML_Prognostic_CRGs_identified_by_univariate_Cox_hazard_regression
Genes (122): ABCB7, ACTA2, ANKMY2, AP4M1, ARPC5L, ATF1, ATP6V1H, AVEN, AZU1, BAP1, BLTP2, CDKN2A, CERS2, COPA, COQ4, CRELD1, CSTF3, CXCL1, CYP19A1, DAAM2, DDOST, DDX50, DGKD, DHPS, DNAJB12, DNAJC7, ECE1, ELK3, ESYT1, EXOC1, FDXR, FLOT2, FYCO1, GABARAPL1, GET3, GRSF1, H2AZ2, HADHA, HSPA9, HSPD1, HSPH1, IDH2, IGLL1, INTS6, ITGA4, ITSN2, KANSL1L, KCNJ2, KRABD4, LRIF1, MAP4K4, MEF2C, MFN2, MKRN1, MME, MOGS, MPHOSPH6, MPST, MRPS18B, MTERF3, NDST2, NOC3L, NPRL2, NRIP1, NUP58, OSBP2, PCID2, PDCD4, PDHX, PELI1, PIGO, PJA2, PLCG2, PLPP3, PPAT, PPP2CA, PRMT3, PSMA2, PSMD3, PTER, QRICH1, RAB5B, RACK1, RIOK2, RNFT1, RPL10, SC5D, SCCPDH, SH3BP5, SLC27A3, SLC35E3, SLC39A14, SLC61A1, SMAD3, SNX17, SPOUT1, STK25, TBCE, TBXAS1, THAP12, THOC2, TMEM135, TNKS2, TRIM28, TRIM8, TUFT1, UFC1, ULK1, UPF3A, USP22, UXT, VAMP8, VCP, VPS13A, YARS1, YKT6, ZMIZ1, ZNF133, ZNF544, ZNF587, ZNF592, ZNHIT1

Column: 41598_2024_53306_MOESM2_ESM.xlsx-Table_S6-Unnamed_1
Genes (21): ANGEL1, BSPRY, BTBD3, C1RL, CARF, DAPK1, ETFB, FGFR1, HEATR6, LAPTM4B, MAP7, NDFIP1, PBX3, PLA2G4A, PLOD3, PTP4A3, SLC25A12, SLC2A5, TRIM44, TRPS1, VAV3
